Paper: PMC6639403
Gene lists read by software from the paper's tables and supplementary files (Rummagene). Names were converted to human gene symbols, whatever the organism studied; row order is not kept.

Column: 41467_2019_11036_MOESM6_ESM.xls-topMarkerGenes-gene
Caption: removed cells. Comparing the DEGs associated with each of the 21 clusters (Supplementary Data **4**)  Supplementary Data 4
Genes (421): A2M ACKR1 ACSM3 ACTA2 ADAMTS1 ADAMTS4 ADGRL4 ADIRF AIF1 AMH ANGPT2 ANKRD37 ANXA1 ANXA6 AOC3 AP1S2 APOA1 APOC1 APOD APOE AQP1 ARHGDIB ARID5B ARL4A ARL4D ATF3 ATP5IF1 B2M BCAM BCL2A1 BEST1 BEX1 BEX3 BGN BIRC3 C11orf96 C1R C1S C6orf141 C7 CALCRL CALD1 CAVIN2 CCL14 CCL2 CCL21 CCL5 CCN1 CCN2 CCND1 CCR7 CD2 CD34 CD3D CD52 CD59 CD7 CD74 CD9 CDH5 CEBPB CEBPD CFD CFH CHD1 CHORDC1 CITED2 CKAP2 CKS2 CLDN11 CLDN5 CLEC11A CLEC14A CLEC2B CLEC2D CLIC2 CLU CNKSR3 CNN3 CNTNAP3B COL15A1 COL1A1 COL1A2 COL3A1 COL6A1 COL6A2 COL6A3 COLEC11 COX6C COXFA4L2 COXFA4L3 CREM CRHBP CRIP1 CRISPLD2 CRYAB CST3 CST7 CTSS CXCL12 CXCL2 CXCL3 CXCL8 CXCR4 CYB5A CYBA CYCS CYYR1 DCN DDIT4 DNAJA1 DNAJB1 DNAJB9 DONSON DRC9 DSE DSP DSTN DUSP1 DUSP2 DUSP6 DYNLL1 EDN1 EFEMP1 EFNA1 EGFL7 EGR1 EGR4 EIF1B EIF2S2 EIF4A3 EIF5 ELOC EMCN EMP1 EMP3 ENC1 ENPP2 ERRFI1 ESAM ETS2 F3 FABP4 FABP5 FAM241A FCER1G FDXR FGF7 FILIP1L FLT4 FOS FOSB FRZB FST GADD45A GADD45B GADD45G GATM GBP1 GEM GIMAP7 GJA1 GJA4 GLIS3 GLRX GNG11 GNL3 GNLY GPR183 GPRC5A GPX3 GRIK1 GSTA1 GSTA4 GSTP1 GUCY1A1 GZMA GZMB H3-3B H3-5 HES1 HES4 HEXIM1 HIF1A HLA-A HLA-B HLA-C HLA-DMA HLA-DPA1 HLA-DPB1 HLA-DQA1 HLA-DQB1 HLA-DRA HLA-DRB1 HLA-DRB5 HLA-E HMGB3 HMOX1 HNRNPA1L2 HSD17B1 HSP90AA1 HSPA1B HSPA2 HSPA5 HSPA6 HSPB1 HSPB8 HSPD1 HSPH1 HTRA1 HYAL2 ID1 ID2 ID3 IER2 IFI16 IFI27 IFI44L IFIT1 IFIT3 IGF1 IGF2BP2 IGFBP2 IGFBP5 IGFBP7 IL32 INHBB IRF8 ISYNA1 JUN JUNB KIAA0040 KLF10 KLF4 KLRB1 KLRD1 KRT18 KRT19 KRT8 LAMA4 LAMP5 LANCL2 LAPTM5 LBH LDB2 LGALS1 LGALS3BP LIPH LOX LPAR6 LRAT LST1 LUM LY6E LYZ MACROH2A2 MAFF MAGED2 MAP3K7CL MATN2 MCL1 MDK MEST MFGE8 MGARP MMP2 MMRN1 MSRB3 MT-ND4L MT1A MX1 MYC MYCT1 MYH11 MYL9 NBEAL1 NBL1 NCALD NCOR2 NDP NKG7 NME2 NNMT NOTCH3 NR4A1 NR4A2 NRGN NSG1 NTRK2 NUP214 OGN OLFML3 OSR2 P3H2 PALMD PCDH17 PCOLCE PDGFRB PDLIM1 PECAM1 PEG10 PGF PHLDA2 PLAAT3 PLAC9 PLIN2 PLN PMP22 PNP PPP1R12B PRDX2 PRKAR2B PROX1 PTGES3 PTN PTP4A1 PTP4A3 PTPRC PTX3 QSOX1 RAMP2 RARRES2 RASGRP3 RBMX RBP1 RBP7 REEP6 RERGL RGS16 RGS2 RGS5 RHOBTB3 RPL14 RPL17 RPL21 RPL23A RPL34 RPL36AL RPL7 RPS25 RPS8 RRAD RSAD2 RSL1D1 RSL24D1 RTN4 S100A11 S100A4 SBDS SCN3B SDC2 SDCBP SELE SELENOK SELENOP SEPTIN4 SERPINE2 SERPINF1 SH3BGRL3 SLC2A3 SLC3A2 SNAPC1 SOCS3 SOD2 SOD3 SOWAHC SOX17 SPARC SPARCL1 SPINT2 SPON2 SPRR2F SPSB1 SPTSSA SRGN ST13 STAR STK17A STMN1 SUSD3 TAGLN TCEA3 TCEAL4 TCF21 TCF4 TFF3 TFPI THBD TIE1 TIMP3 TINAGL1 TM4SF1 TM4SF18 TM7SF2 TMSB10 TMSB4X TNFRSF12A TNFSF10 TNNI3 TPM2 TRAPPC4 TSC22D1 TSPAN6 TUBA4A TXNIP TYMP TYROBP UAP1 UBA2 UBE2C UBE2D1 UBXN8 VCAN VGLL3 VIM VWF WFDC1 XBP1 ZNF331 ZNF385D ZSWIM4

Column: 41467_2019_11036_MOESM4_ESM.xls-topMarkerGenes-gene
Caption: non-linear dimensionality reduction algorithm tSNE to visualize the cells in a two-dimensional plot (Fig. **2**)  Supplementary Data 2
Genes (434): A2M ACKR1 ACSM3 ACTA2 ACTB ADAMTS4 ADCY4 ADGRL4 ADIRF AEBP1 AIF1 AMH AMOTL2 ANGPT2 ANXA6 APOA1 APOC1 APOD APOE AQP1 ARHGAP29 ARHGDIB ARID5B ARL4A ARL5B ATP5IF1 BAMBI BCAM BEX1 BEX3 BGN BIRC3 BST2 C1R C1S C6orf141 C7 CALCRL CALD1 CALM2 CAVIN2 CAVIN3 CCL14 CCL21 CCL5 CCN2 CCND1 CCR7 CD2 CD3D CD44 CD52 CD53 CD59 CD6 CD63 CD68 CD69 CD7 CD74 CD79A CD9 CD99 CDH2 CDH5 CFD CFH CHORDC1 CIRBP CITED2 CKS2 CLDN5 CLEC11A CLEC14A CLEC2B CLEC2D CLIC2 CLU CNN1 CNTNAP3B COL15A1 COL1A1 COL1A2 COL3A1 COL5A1 COL6A1 COL6A2 COL6A3 COLEC11 CORO1A COX6C COXFA4L2 COXFA4L3 CREM CRIP1 CRIP2 CRISPLD2 CRYAB CST3 CST7 CTHRC1 CTSS CTSW CXCL12 CXCL8 CXCR4 CYBA CYTIP DCN DERL3 DIPK2B DIRAS3 DNAJA1 DNAJB4 DNAJB9 DRC9 DSP DUSP2 EFEMP1 EFHD1 EGFL7 EGR1 EGR3 EGR4 EIF1 EIF4A2 EIF4A3 EMCN EMP1 EMP3 ENC1 ENPP2 ERRFI1 ESAM ETS2 EVI2A EVI2B EXT1 FABP4 FAM241A FCER1G FCN1 FDXR FGF7 FLT4 FOS FRZB FST FSTL1 GATM GEM GIMAP7 GJA1 GJA4 GLIS3 GLRX GMNN GNA15 GNG11 GNLY GPR183 GPRC5A GPX3 GRIK1 GSTA1 GSTP1 GZMA GZMB GZMH HCST HERPUD1 HES4 HEY2 HIGD1B HLA-A HLA-B HLA-C HLA-DMA HLA-DPA1 HLA-DPB1 HLA-DQA1 HLA-DQB1 HLA-DRA HLA-DRB1 HLA-DRB5 HLA-E HS6ST1 HSD17B1 HSPA1A HSPA1B HSPA5 HSPA6 HSPB1 HSPB8 HSPD1 HSPG2 HTRA1 HTRA3 ID1 IFI27 IFI44L IGF1 IGF2BP2 IGFBP2 IGFBP5 IHH IL2RG IL32 IL3RA IL7R INHA INHBB INSIG1 IRF4 IRF8 IRS1 ITM2A ITM2B JCHAIN JUN JUNB KLRB1 KLRD1 KRT18 KRT8 LANCL2 LAPTM5 LBH LCMT1 LDB2 LDLRAD4 LGALS1 LGR4 LILRA4 LILRB4 LIPH LMNA LOX LPAR6 LPL LRAT LSR LST1 LTB LUM LY6E LYZ MAGED2 MAP3K7CL MATN2 MDK MEST MFAP4 MFGE8 MGARP MMP2 MMP23B MMRN1 MORF4L2 MRPL16 MS4A6A MT-CO2 MT-ND4 MT1A MYBL2 MYC MYCT1 MYH11 MYL9 MYO10 MZB1 NBL1 NCALD NCF1 NCOR2 NDP NICOL1 NKG7 NNMT NPM1 NSG1 NTS NUP214 OGN OLFML3 OPA3 OSR2 P2RY6 P3H2 PCOLCE PDGFRB PDGFRL PDK4 PDLIM1 PDLIM5 PGF PHLDA2 PLAAT3 PLAC8 PLAC9 PLD4 PLEK PLN PMAIP1 PMP22 PPP1R12B PPP1R14A PRDM1 PRDX2 PRELP PRF1 PRKAR2B PROX1 PRR15 PRSS23 PSMA3 PTCH1 PTCRA PTGER2 PTGES3 PTN PTP4A3 PTPRC PTX3 RAMP2 RANGAP1 RARRES2 RASGRP3 RBP1 REEP6 RERGL RGCC RGS16 RGS5 RPL10 RPL15 RPL17 RPL21 RPL23A RPL3 RPL34 RPL35A RPL36AL RPL7 RPS25 RPS8 RTN4 S100A4 S100A6 SAMSN1 SCN3B SCT SDCBP SDS SELE SELENOK SELENOP SELL SERPINE2 SERPINF1 SERPING1 SH3BGRL3 SH3TC1 SIDT1 SLC3A2 SLC46A3 SNAI2 SNAPC1 SOCS2 SOCS3 SOD2 SOD3 SOWAHC SOX4 SPARC SPARCL1 SPIB SPINT2 SPOCK2 SPRR2F SPSB1 SRGN SRPX ST13 STAR STK17A STMN1 TAGLN TCAF1 TCEA3 TCEAL4 TCF21 TCF4 TCIM TFF3 TFPI TIE1 TIMP2 TIMP3 TINAGL1 TM4SF1 TM4SF18 TM7SF2 TMSB10 TMSB4X TNFRSF12A TNFSF10 TNNI3 TPM2 TPPP3 TRAPPC4 TRAT1 TSPAN13 TSPAN6 TUBA1B TUBA4A TUBB TXNIP TYMP TYROBP UAP1 UBXN8 VCAM1 VCAN VIM VWF WFDC1 WT1 XBP1 ZBTB38 ZFAND2A ZFHX3 ZFP36 ZNF385D

Column: 41467_2019_11036_MOESM7_ESM.xls-topMarkerGenes-gene
Caption: The TC appeared in three separate TC clusters (CL2, CL**5**)  Supplementary Data 5
Genes (136): ACSM3 AHSA1 ALDH1A1 ANKRD28 APOA1 APOC1 APOD ARID5B ATF4 ATP5F1E ATP5IF1 ATP5ME ATP5MF BAG3 BASP1 C4BPB CACYBP CCN1 CCNI CHORDC1 CITED2 CLEC2B CLIP1 COL1A1 COL1A2 COL6A1 COL6A2 COX6C CTNNAL1 CYP11A1 DNAJA1 DNAJB6 DRC9 DSE DUSP1 EEF2 EGR1 EPHX1 EPS8 ERRFI1 EVA1B FDX1 FGFR1 FHL2 FILIP1L FOS FOSB GCLM GJA1 GPRC5A GSTA1 H2AZ1 HES1 HLA-E HMGN2 HSP90AA1 HSP90AB1 HSPA5 HSPA8 HSPB1 HSPD1 HSPE1 HSPH1 ID3 IER2 INHA JUN JUNB LMNA MAP4K5 MFAP4 MGP MICOS10 MIF MLF1 MRPL18 MT-ND4L NBEAL1 NDFIP1 NDRG2 NDUFA1 NDUFB2 NFATC2 OGN OST4 PMP22 POLR2L POMP PSME4 PTGER2 RASD1 RBP1 RPL17 RPL31 RPL36 RPL36A RPL39 RPS21 RPS27 RPSA RTN4 S100A13 S100A16 S100A6 SAT1 SELENOK SERPINF1 SFPQ SNRPD2 SOCS3 SPARC SPG21 STAR STIP1 STK17A TCF21 TCP1 TFPI2 TM4SF1 TM7SF2 TMEM41A TMSB4X TNFAIP6 TNFRSF12A TPT1 TRIM56 TXNIP UBB UQCRQ VIM VMP1 WFDC1 XAF1 XBP1 ZFAND2A ZFP36
